Paper: PMC10612243 (part 1 of 2)
Source: Rummagene, which extracts columns of genes from supplementary tables. Genes are given as human symbols even where the study used another organism, and not in the table's order.

Column: 13046_2023_2846_MOESM3_ESM.xlsx-up_regulated-PD1_CD28-_vs_PD1_CD28_Up_regulated_genes
Caption: were pre-processed using the nf-core/rnaseq pipeline (v2.4) [24] (quality check, demultiplexing, read mapping against GRCh**3**)  Additional file 3: Table S3. PD1+CD28− vs PD1+CD28+ clones DEG
Genes (1702): AACS AAR2 AARD AASDH AASS ABCB6 ABCC10 ABCD2 ABCD4 ABHD14A ABHD17B ABI1 ACACA ACAT2 ACER2 ACLY ACP6 ACSS1 ACTA2 ACTN4 ACTR1A ACTR6 ACTR8 ACVR1 ACVR2A ACYP1 ADA ADAM22 ADD1 ADGRG1 ADH5 ADIPOR2 ADNP2 ADRB1 ADRB2 AEBP2 AEN AFF1 AFG2A AFMID AGBL2 AGPAT1 AHNAK AHR AIP AK1 AKAP10 AKAP13 AKNA AKR1C3 AKR1C8 AKTIP ALAD ALDH6A1 ALDOC ALG12 ALG9 ALKBH3 ALOX5AP ANAPC13 ANGPT1 ANK3 ANKAR ANKMY2 ANKRA2 ANKRD13B ANKRD26 ANKRD28 ANKRD34A ANKRD39 ANO8 ANTXR2 ANXA6 ANXA8L1 AP1G2 AP1M1 AP1S1 AP2A1 AP3M1 AP4B1 AP4E1 AP5S1 APBA1 APBB3 APLP1 APOBEC3H ARF6 ARHGAP1 ARHGAP10 ARHGAP25 ARHGAP30 ARHGAP45 ARHGDIA ARHGEF18 ARHGEF25 ARHGEF6 ARHGEF7 ARHGEF9 ARK2C ARL10 ARL13B ARL17A ARL4A ARL6 ARL6IP6 ARL8A ARMC2 ARRB2 ARV1 ASCC3 ASH2L ASMTL ASTN2 ATE1 ATF7IP ATG13 ATG16L1 ATG4C ATG5 ATG9A ATL1 ATM ATP10A ATP11B ATP2A2 ATP2B4 ATP5IF1 ATP5MG ATP6V0E2 ATPAF1 ATPSCKMT ATXN1L ATXN7L3 AUH AURKAIP1 AZI2 B3GALNT2 B3GALT4 B3GNT9 B4GALNT1 B4GALT5 BAD BAG4 BAHD1 BAK1 BAX BBIP1 BBS7 BBX BCAS4 BCAT2 BCKDHB BCL2L12 BCL9 BCLAF1 BCLAF3 BDH1 BDH2 BEND4 BFSP1 BIVM BIVM-ERCC5 BLOC1S2 BLVRA BLZF1 BMP1 BNIP1 BPNT1 BRI3BP BRMS1 BRMS1L BRPF1 BST2 BTBD9 BTG3 BYSL C11orf21 C11orf71 C12orf76 C14orf93 C16orf54 C16orf86 C17orf75 C1GALT1 C1orf216 C22orf15 C2CD4D C2CD5 C2orf42 C3orf18 C4orf33 C8orf82 CA5B CAB39 CACNA1D CACNB3 CAGE1 CALM1 CAMK2G CAMKK2 CAMLG CANT1 CAPN1 CAPN2 CAPS2 CAPZB CARD11 CARD6 CASP10 CASP2 CASS4 CASTOR1 CBR3 CCDC102A CCDC117 CCDC120 CCDC134 CCDC138 CCDC146 CCDC167 CCDC181 CCDC22 CCDC50 CCDC61 CCDC85B CCDC89 CCDC90B CCDC97 CCL23 CCL5 CCM2 CCNB1IP1 CCND3 CCNG1 CCR1 CCR6 CCS CCT7 CCZ1 CD200R1 CD226 CD244 CD2BP2 CD38 CD3E CD40LG CD46 CD48 CD52 CD55 CD6 CD70 CD80 CD93 CD96 CD99 CDC123 CDC14A CDC14B CDC16 CDC23 CDC25B CDC73 CDIPT CDK2 CDK6 CDKL1 CDKL4 CDS2 CELSR3 CEND1 CENPK CEP15 CEP152 CEP164 CEP20 CEP250 CEP41 CEP63 CEP85L CERS5 CFAP20DC CFAP36 CFH CFL2 CFP CHAF1B CHCHD7 CHD4 CHDH CHI3L2 CHUK CHURC1-FNTB CIAPIN1 CIC CILK1 CINP CISD1 CLEC2D CLIC1 CLIP1 CLIP4 CLPP CLPTM1L CLSTN1 CMAS CMC1 CNBP CNIH4 CNOT8 COG4 COL18A1 COLGALT2 COMMD3-BMI1 COMT COPS2 COPS4 COPS9 COQ10A COQ3 COTL1 COX20 COX7A2L CPA5 CPLANE1 CPOX CPSF2 CPSF3 CPT1C CPTP CRACD CREB3L4 CRELD1 CRELD2 CRLF2 CRMP1 CROT CRYBG2 CSNK1A1 CSNK1G1 CSPP1 CSRP1 CSTF1 CSTF2T CTAGE15 CTDSPL CTH CTNNBIP1 CTPS2 CTSW CUEDC2 CUTC CXCL11 CYB561 CYB561D2 CYB5B CYFIP2 CYP4F22 CYP51A1 CYS1 CYTH1 CZIB DAAM1 DAP3 DCAF11 DCAF17 DCLRE1C DCPS DCTN1 DCTN3 DCTN6 DCUN1D1 DCUN1D5 DDB2 DDIT4L DDRGK1 DDX1 DDX3Y DDX50 DELE1 DEMA1 DENND2C DENND5A DEPDC4 DEPDC5 DEPDC7 DERA DERL2 DFFA DGKI DHCR24 DHCR7 DHFR2 DHODH DHPS DHRS13 DHRS4L2 DHRS7 DHX40 DHX8 DIAPH1 DIP2A DIXDC1 DLG5 DMPK DMTN DMWD DNAI3 DNAJB11 DNAJC9 DOCK2 DOCK8 DOCK9 DOK4 DOLK DOLPP1 DPP3 DPP4 DRC2 DSTN DTD1 DTD2 DTX3 DUS2 DUSP18 DUSP23 DUSP5 DYNC1I2 DYNC1LI1 DYNLT1 DYNLT3 DZIP3 E2F7 EBP EBPL EDA2R EDARADD EDEM3 EED EEF2K EGLN3 EHHADH EI24 EID1 EIF1AY EIF2AK3 EIF2AK4 EIF2B3 EIF4A3 EIF4E3 ELAC1 ELF1 ELMO2 ELOVL4 ELOVL6 ELP1 ELP3 ELP6 EMP3 ENPP6 EPB41L4B EPHB6 EPS15L1 EPS8L1 ERAP1 ERCC2 ERCC3 ERMP1 ERO1A ERO1B ERVFRD-1 ESS2 ESYT1 ESYT2 ETF1 ETS1 ETV1 ETV3 EVC EVC2 EVL EXOC7 EXOG EXOSC1 EXOSC9 EXT1 EXT2 EXTL2 EZR F2R FAABTP FAAP24 FAM149B1 FAM161A FAM169A FAM209A FAM221A FAM32A FAM86B1 FAM8A1 FAM91A1 FANCM FARS2 FAS FASTKD1 FAT4 FBH1 FBN1 FBXL18 FBXL19 FBXL8 FBXO21 FBXO28 FBXO33 FBXO36 FBXO41 FBXO44 FBXO45 FBXO6 FBXO9 FBXW2 FCRL6 FDFT1 FDXR FERRY3 FEZ2 FGFBP2 FGFR1OP2 FKBP11 FKBP3 FKBP5 FKBP7 FKBP8 FKBP9 FLI1 FLYWCH1 FMC1-LUC7L2 FOCAD FOSL1 FOXD4 FRY FSD1 FUT8 FUZ FYB1 GADD45A GALK1 GALNT4 GAS2L1 GATD3 GBP1 GBP5 GCAT GCH1 GCNT1 GCSH GDAP1 GDE1 GGA1 GGPS1 GINS2 GLE1 GLG1 GLI4 GLMN GLO1 GLS GMPR2 GNB5 GNE GNG4 GPANK1 GPATCH11 GPCPD1 GPD1L GPHRA GPHRB GPN1 GPN3 GPR15 GPR155 GPR171 GPR19 GPR27 GPR65 GPRIN3 GPSM3 GRK3 GSKIP GSPT2 GSTK1 GTF2B GTF2E2 GTF3C1 GTF3C3 GTPBP8 GUCY1A2 GUF1 GYG1 H1-1 H1-10 H3-3A H4C16 H4C6 HABP4 HACD2 HACD3 HACL1 HACL2 HARBI1 HAT1 HAUS4 HCFC1R1 HCRT HDAC1 HDAC3 HDAC8 HEATR5B HEATR6 HEBP2 HECTD3 HELZ HIBCH HIKESHI HINT1 HIP1 HLA-DQB1 HMGCR HMGCS1 HMGN4 HMOX2 HNRNPLL HPF1 HPRT1 HPS5 HSD11B1L HSDL2 HSF2 HTATSF1 IAH1 IBA57 ICAM2 ICAM3 ICOS ID2 IDNK IFI27L1 IFI44 IFIT5 IFITM1 IFT122 IFT80 IGFBP3 IGSF8 IKBIP IKBKG IL10RA IL10RB IL11RA IL15 IL17RB IL18RAP IL3RA ILDR1 ILRUN ING1 ING3 INO80E INPP5D INTS12 INVS IPCEF1 IQSEC1 IRAG2 IRAK1 IRAK1BP1 IRF3 IRS4 IRX3 IRX5 ISCA1 ISY1-RAB43 ITGA1 ITGA4 ITGA6 ITGB7 ITK ITPR2 IVD IVNS1ABP JAKMIP1 JAML JKAMP JPT1 JUND KANSL3 KAT2B KAT7 KATNA1 KATNAL1 KATNB1 KCNA2 KCNA3 KCNAB2 KCNH8 KCTD18 KCTD20 KCTD7 KCTD9 KDELR1 KDM4B KDM5D KGD4 KHK KIAA0040 KIAA0586 KIAA1586 KIDINS220 KIF3C KIF5A KLB KLC1 KLF2 KLF7 KLHDC4 KLHL12 KLHL15 KLHL17 KLHL27 KLHL42 KLHL7 KLLN KLRF1 KMT2A KPNB1 KPTN KRT8 KYAT3 L2HGDH LANCL1 LARGE2 LARP7 LCK LCLAT1 LCMT1 LCMT2 LDAF1 LDAH LDLR LETM1 LETMD1 LGALS1 LIFR LIMA1 LIME1 LIMK2 LIN7A LIN7B LMBRD2 LMO4 LMTK2 LMTK3 LNPEP LONP2 LOXL2 LPCAT3 LRFN3 LRP11 LRP5 LRRC14 LRRC20 LRRC28 LRRC37A3 LRRC42 LRRC45 LRRC57 LRSAM1 LSM1 LSM2 LSS LTB4R LTB4R2 LY9 LYRM1 LYRM7 MAMLD1 MAN1A1 MAN2B2 MAP3K10 MAP3K12 MAP3K13 MAP3K3 MAP3K5 MAP3K8 MAP4 MAP7D3 MAPDA MAPK3 MAPK7 MAPK8 MAPK8IP1 MAPKAPK3 MARCHF10 MARCHF2 MB21D2 MBD1 MBNL3 MBOAT1 MBOAT2 MBP MBTPS2 MCCC2 MDFIC MDGA1 MDH2 MEAK7 MED20 MED21 MED30 MEGF9 MEI1 MEN1 METTL4 METTL5 METTL6 MFAP3 MFHAS1 MFN1 MFSD6 MGST2 MIA2 MIER1 MIIP MIMS2 MIS18BP1 MISO1 MKNK1 MKRN2 MLLT11 MMADHC MMD MMGT1 MMP2 MMP24OS MMS22L MOB3A MOCS2 MORC2 MOSPD3 MPC2 MPHOSPH9 MPRIP MPST MPZL3 MRM3 MRPL1 MRPL23 MRPL27 MRPL28 MRPL45 MRPL53 MRPS11 MRPS9 MSC MSH2 MSI2 MSMO1 MT1E MT1X MT2A MTCL3 MTF2 MTM1 MTMR12 MTMR4 MTOR MTREX MTRR MTSS1 MTTP MVB12A MVB12B MVK MYBL1 MYL12A MYNN MYO18A MYO1F MYO1G MYO5A MYOM1 MZF1 MZT1 MZT2B NAAA NABP2 NADSYN1 NAE1 NAGA NAIF1 NAP1L5 NAPRT NAT14 NBEAL1 NBPF12 NBPF14 NBPF8 NCK2 NCOA7 NDNF NDRG3 NDUFA11 NDUFAF8 NDUFB11 NDUFB7 NDUFB9 NDUFC1 NDUFV2 NEDD1 NEDD8 NEDD9 NELFB NET1 NFATC3 NFIL3 NFKBIL1 NFU1 NHERF1 NHSL2 NICN1 NIPSNAP1 NLGN4Y NLRP6 NME1 NMT1 NMT2 NNT NOA1 NOB1 NOL12 NOP56 NPAT NPDC1 NPIPA1 NPIPA8 NPIPB15 NPRL2 NQO1 NRDE2 NSD1 NSL1 NSMF NSUN6 NT5DC2 NTAQ1 NTHL1 NTPCR NUDT1 NUDT15 NUDT16 NUDT16L1 NUDT18 NUDT2 NUDT5 NUGGC NUP160 NUTM2A NUTM2B NXPE3 OARD1 ODAPH OGDH OGG1 OPTN OR52N4 ORMDL1 ORMDL2 OSTF1 OTUD6B OVCA2 OXCT1 OXR1 P4HTM PAAF1 PABIR2 PACC1 PACRGL PAG1 PAICS PANK2 PAQR3 PAQR8 PARD6A PARP10 PARP15 PARP8 PCBD1 PCCB PCDH12 PCIF1 PCMT1 PCNA PCNX1 PCNX4 PCSK7 PCYOX1L PCYT2 PDE4D PDE6D PDK2 PDP1 PDP2 PDSS1 PDXP PDZD11 PET117 PEX1 PEX11G PEX16 PEX19 PEX26 PEX5 PEX5L PEX7 PGLYRP2 PHETA2 PHF19 PHF6 PHIP PHKA2 PHLDA3 PHPT1 PHYH PIAS3 PIGA PIGC PIGF PIGG PIGS PIGV PIK3CD PIKFYVE PIN1 PIR PITX2 PKN1 PKN3 PLA2G12A PLCD1 PLCD3 PLD6 PLEC PLEKHG3 PLEKHJ1 PLOD1 PLP2 PLPP6 PLS3 PM20D1 PMF1 PMM1 PMS1 PMVK PNP PNPLA6 POFUT1 POGLUT1 POGLUT2 POLD2 POLI POLK POLR1D POLR1E POLR1F POLR2D POLR3GL PORCN PPA1 PPAT PPCDC PPDPF PPIB PPIP5K1 PPIP5K2 PPM1L PPM1M PPME1 PPP1CA PPP1R11 PPP1R12B PPP2R5A PPP2R5D PPP3CC PQBP1 PRADC1 PRAF2 PRDM8 PREX1 PRKACB PRKCB PRKCH PRMT2IP PRMT3 PRMT9 PROCA1 PRPS2 PRPSAP1 PRRT3 PRTFDC1 PSENEN PSMA1 PSMB10 PSMB8 PSMD4 PSMD9 PSMG1 PSPH PSTPIP1 PTDSS1 PTEN PTGER2 PTK2B PTN PTPN1 PTPN11 PTPN13 PTPN18 PTPN2 PTPN22 PTPN4 PTPN9 PTPRA PTPRC PTPRCAP PTPRG PTPRN2 PTRH1 PTRHD1 PTS PYCARD PYGB PYHIN1 PYM1 R3HCC1 RAB11FIP1 RAB27A RAB27B RAB28 RAB37 RAB43 RAB6A RABGGTA RAD17 RAE1 RALBP1 RANBP3L RANGRF RAP1B RAP2B RASA4 RASGRP1 RASSF1 RBBP6 RBBP8 RBBP9 RBL1 RBM15B RBM22 RBM23 RBM41 RBM42 RBMXL1 RCHY1 RCSD1 RECQL REG4 RELL1 RELL2 RESF1 RETSAT RFK RFX5 RFX7 RFXANK RFXAP RGS13 RGS14 RGS18 RGS5 RGS9 RHEBL1 RHOC RIMS2 RIN3 RING1 RIPK1 RIPOR2 RNASEH2C RNASET2 RNF125 RNF138 RNF139 RNF167 RNF215 RNF34 RNF5 RNF7 RNF8 RNFT2 RPAP1 RPL17-C18orf32 RPL22L1 RPL36AL RPN2 RPP25L RPS17 RPS19 RPS26 RPS27L RPS4Y1 RPS6KA4 RPS6KA5 RPS6KL1 RRAS2 RRN3 RRP36 RTF2 RTL8A RTN4IP1 RUBCN RUNX2 RUSC1 RUVBL1 RYR2 S100A6 S1PR4 SAMSN1 SARS2 SATB1 SAXO6 SAYSD1 SBDS SBK1 SCAI SCCPDH SCYL3 SDF2 SEC11C SEC23A SEC31A SECISBP2L SEL1L3 SELENOK SEM1 SEMA4A SEMA4F SEMA6C SEPHS1 SERGEF SERINC3 SERPINB6 SERPINI1 SESN1 SETX SF3B4 SF3B6 SFXN3 SGCB SGPL1 SGPP1 SGSM3 SH2D1A SH3BGRL3 SH3PXD2A SHC4 SHISA5 SHMT1 SHPK SIM1 SIRT2 SIX4 SLAMF1 SLAMF6 SLC16A5 SLC20A1 SLC25A12 SLC25A14 SLC25A15 SLC25A16 SLC25A20 SLC25A29 SLC25A3 SLC25A30 SLC25A35 SLC25A38 SLC25A4 SLC25A45 SLC26A2 SLC26A6 SLC27A4 SLC2A1 SLC2A11 SLC30A8 SLC30A9 SLC35A4 SLC35B1 SLC35B4 SLC35C1 SLC35D1 SLC35D2 SLC35F6 SLC38A1 SLC38A5 SLC39A10 SLC39A3 SLC44A5 SLC46A3 SLC4A7 SLC60A1 SLC66A3 SLC68A1 SLC6A20 SLC71A1 SLC7A4 SLC7A6OS SLC9A5 SLC9A6 SLC9A9 SLF1 SLFN5 SLX4IP SLX9 SMAD3 SMARCA2 SMARCB1 SMARCC2 SMARCD1 SMC6 SMCHD1 SMCO4 SMDT1 SMIM20 SMPD4 SMYD4 SNAPIN SNED1 SNUPN SNX16 SNX20 SNX6 SOCS4 SORL1 SOS1 SP110 SP140 SP4 SPAG6 SPATA22 SPATA24 SPATA6L SPATC1L SPECC1L SPHK2 SPOUT1 SPRED3 SPSB2 SPTAN1 SPTLC1 SPTLC2 SRA1 SRBD1 SRD5A1 SREBF2 SRI SRPK1 SRPRB SRR SRSF5 SSR1 SSR3 ST3GAL1 ST3GAL4 ST6GALNAC6 STAMBP STARD13 STIM1 STK10 STK16 STK17B STK38 STK38L STMP1 STOM STOML1 STPG1 STRAP STX7 STXBP1 STXBP2 STXBP3 STXBP4 SUCLA2 SULT2B1 SUN2 SUPT3H SV2A SWSAP1 SWT1 SYNE1 SYNJ2 SYT11 SYTL1 SYTL2 TAB1 TAB3 TACO1 TADA3 TAF12 TAF1B TAF2 TAGLN2 TAMM41 TAP1 TARP TBC1D10B TBC1D32 TBC1D3F TBC1D3H TBCA TBCB TBXAS1 TCAIM TCF4 TCOF1 TCP11L1 TCTA TCTN3 TDRD1 TECPR1 TEF TENT5C TERF1 TEX264 TEX30 TFAP2E TFB1M TFG TFPT TGFBR3 THAP4 THAP6 THEM4 THEMIS THEMIS2 THOC3 THOC5 THOP1 THRAP3 TIGD7 TIGIT TIMM17B TIMM8B TIPE2 TKT TM7SF2 TM7SF3 TMA16 TMC4 TMC5 TMC6 TMCC2 TMCO1 TMEM106C TMEM121 TMEM141 TMEM14C TMEM154 TMEM161B TMEM164 TMEM183A TMEM187 TMEM209 TMEM218 TMEM230 TMEM242 TMEM250 TMEM39B TMEM62 TMEM68 TMEM98 TMEM9B TMOD1 TMOD2 TMPRSS3 TMSB4Y TMUB2 TMX1 TMX4 TNFAIP8 TNFAIP8L2-SCNM1 TNFRSF10B TNFSF4 TNFSF8 TOB1 TOGARAM2 TOM1L2 TOMM20 TOR1AIP1 TOX TP53INP1 TP53RK TPCN2 TPGS2 TPM3 TPM4 TPP2 TRADD TRAF3IP3 TRAFD1 TRAK2 TRAPPC13 TRAPPC4 TRAPPC6B TRAT1 TREML2 TRERF1 TRIAP1 TRIM11 TRIM22 TRIM35 TRIM61 TRIM62 TRIM65 TRIM66 TRIP4 TRNAU1AP TRPV2 TRPV3 TSEN15 TSLIG1 TSLIG3C TSPAN13 TSPAN32 TSPAN5 TSPYL4 TSSK6 TSTD3P TTBK1 TTBK2 TTC16 TTC21B TTC32 TTC5 TTLL5 TUBA4A TULP3 TWF2 TWSG1 TXLNA TXNDC15 TXNL4B TYW1 TYW1B TYW5 UBA6 UBALD2 UBC UBE2D3 UBE2H UBE3C UBR5 UBXN11 UBXN8 UCP2 UFSP2 UMPS UNG UPF2 UPF3A UPRT UQCC2 UQCRH UQCRHL URM1 USB1 USP12 USP36 USP5 USP9Y UTY VCAM1 VIPR1 VMA22 VNN2 VPS13A VPS26B VPS37D VPS45 VPS4B VPS72 VWA7 WASHC1 WBP1 WBP2NL WDR1 WDR25 WDR33 WDR53 WDR54 WDR81 WHR1 WRN WRNIP1 XBP1 XKR8 XPC XPO5 XYLT1 XYLT2 YBEY YES1 YIF1B YIPF1 YIPF4 YJU2 YME1L1 YWHAQ ZBED11 ZBTB42 ZBTB48 ZC3H4 ZC3HAV1 ZC3HAV1L ZDHHC12 ZDHHC24 ZDHHC8 ZFAND4 ZFC3H1 ZFP37 ZFP90 ZFY ZFYVE19 ZKSCAN5 ZMAT3 ZMPSTE24 ZMYM2 ZMYM5 ZNF101 ZNF106 ZNF121 ZNF134 ZNF142 ZNF155 ZNF160 ZNF18 ZNF197 ZNF213 ZNF22 ZNF221 ZNF222 ZNF233 ZNF24 ZNF257 ZNF274 ZNF302 ZNF324 ZNF33B ZNF346 ZNF354C ZNF394 ZNF483 ZNF501 ZNF512 ZNF519 ZNF524 ZNF544 ZNF551 ZNF554 ZNF562 ZNF575 ZNF580 ZNF605 ZNF620 ZNF621 ZNF681 ZNF683 ZNF687 ZNF700 ZNF75A ZNF771 ZNF772 ZNF829 ZNF83 ZNF846 ZNG1A ZNHIT3 ZRANB2 ZSCAN12 ZSCAN21 ZSCAN29 ZSWIM9 ZYX

Column: 13046_2023_2846_MOESM3_ESM.xlsx-down_regulated-PD1_CD28-_vs_PD1_CD28_Down_regulated_genes
Caption: were pre-processed using the nf-core/rnaseq pipeline (v2.4) [24] (quality check, demultiplexing, read mapping against GRCh**3**)  Additional file 3: Table S3. PD1+CD28− vs PD1+CD28+ clones DEG
Genes (2396): A2M A4GALT ABAT ABCA1 ABCA10 ABCB1 ABCC3 ABCC6 ABCD1 ABCF1 ABCG1 ABCG2 ABHD12 ABHD13 ABHD6 ABL2 ABLIM1 ABLIM3 ABTB3 ACE ACHE ACKR2 ACOT11 ACOT4 ACOT7 ACOT9 ACP3 ACP5 ACRBP ACSF3 ACSL1 ACSL3 ACSS2 ACTN1 ACVRL1 ADA2 ADAM12 ADAM28 ADAM9 ADAMDEC1 ADAMTS10 ADAMTS17 ADAMTS2 ADAMTSL4 ADAP2 ADARB2 ADCY3 ADGRB1 ADGRD1 ADGRE2 ADGRE3 ADGRG6 ADM ADORA1 ADORA2B ADORA3 ADRA2B ADRA2C AFAP1L1 AGAP1 AGAP3 AGFG2 AGGF1 AGO2 AGO3 AGPAT3 AHDC1 AHNAK2 AIF1 AIFM2 AIG1 AK4 AK6 AK8 AKAP1 ALAS1 ALCAM ALDH16A1 ALDH1A1 ALDH1A2 ALDH1L2 ALDH2 ALDH3B1 ALDH5A1 ALDH7A1 ALG8 ALOX15B ALOX5 ALS2CL AMBRA1 AMIGO1 AMOTL1 AMPD3 AMY2B AMZ1 ANGEL1 ANGPTL4 ANGPTL6 ANKEF1 ANKRD17 ANKRD20A1 ANKRD29 ANKRD36B ANKRD50 ANKRD6 ANKS6 ANO5 ANO7 ANPEP AOC1 AOX1 AP1M2 AP3M2 AP4M1 AP5B1 AP5Z1 APEX2 APLF APLN APLP2 APOBEC3D APOBEC3F APOBEC3G APOC1 APOC2 APOE APP APPL2 AQP9 ARAP1 ARFGEF2 ARFGEF3 ARHGAP12 ARHGAP20 ARHGAP22 ARHGAP24 ARHGAP31 ARHGAP32 ARHGAP6 ARHGEF10 ARHGEF10L ARHGEF11 ARHGEF16 ARHGEF17 ARHGEF37 ARHGEF40 ARID2 ARID5A ARL11 ARL8B ARMC9 ARMCX1 ARPIN-AP3S2 ARRDC2 ARRDC4 ASAH1 ASAH2B ASAP1 ASAP2 ASCL2 ASNS ASPH ASPHD1 ASPNAT ASRGL1 ASS1 ATF3 ATG14 ATL2 ATOSA ATOSB ATP11C ATP13A2 ATP13A3 ATP1A1 ATP1B2 ATP2B2 ATP6AP1 ATP6AP2 ATP6V0D2 ATP6V1A ATP6V1B2 ATP6V1C1 ATP6V1F ATP6V1H ATP8B1 ATPAF2 AUTS2 AVL9 AVPI1 AXL B3GNT5 B3GNT7 B4GALNT3 BAALC BACH1 BAIAP2 BAMBI BASP1 BBS4 BCAP31 BCAR1 BCAR3 BCL2A1 BCL6 BCL7A BCL9L BCOR BCR BEGAIN BEND5 BEST1 BEX2 BEX4 BHLHE41 BICC1 BICDL1 BID BIN1 BIRC7 BLNK BLOC1S3 BLVRB BMF BMP2K BMP6 BMP8A BMP8B BMPR2 BMS1 BMX BNIP3 BNIP3L BOD1 BOD1L1 BPI BRI3 BTBD3 BTK C11orf96 C12orf42 C19orf38 C1QA C1QB C1QC C1S C1orf162 C1orf226 C1orf54 C2 C20orf96 C2orf15 C3orf70 C5AR1 C5AR2 C5orf63 C7orf57 C9orf72 CA2 CABLES1 CACNA1C CACUL1 CADM1 CAMK1D CAMK2B CAMKK1 CAMSAP2 CAPN11 CAPRIN2 CAPZA2 CARD10 CARD14 CARMIL1 CATSPER1 CATSPERB CAVIN1 CBFA2T2 CCDC102B CCDC112 CCDC121 CCDC125 CCDC149 CCDC154 CCDC170 CCDC171 CCDC191 CCDC32 CCDC40 CCDC7 CCDC71 CCDC74A CCDC85C CCDC88A CCDC93 CCL13 CCL18 CCL24 CCL3 CCND1 CCND2 CCNG2 CCSER2 CD101 CD14 CD163 CD163L1 CD164 CD180 CD1B CD1C CD1D CD1E CD2 CD209 CD22 CD247 CD274 CD276 CD300A CD300C CD300LB CD300LD CD300LF CD302 CD36 CD40 CD58 CD59 CD63 CD68 CD79B CD83 CD8A CD8B CD9 CDA CDC42BPB CDC42EP1 CDC42EP4 CDH2 CDH23 CDK13 CDK14 CDK16 CDK17 CDK18 CDK20 CDK9 CDKAL1 CDKN1C CDON CDS1 CDV3 CEACAM19 CEACAM3 CEBPA CEBPD CEBPE CECR2 CELSR1 CENPV CEP170 CEP70 CEP83 CERK CES1 CFAP418 CFAP44 CFB CFD CH25H CHCHD4 CHD7 CHERP CHI3L1 CHIC2 CHIT1 CHKA CHLSN CHM CHRD CHRNE CHST10 CHST13 CHST15 CHST2 CHURC1 CIAO1 CIB1 CIPC CIRSR CITED4 CKAP4 CKLF CLCF1 CLCN4 CLCN5 CLCN7 CLDN12 CLDN23 CLDN7 CLEC10A CLEC11A CLEC12A CLEC1A CLEC4A CLEC4D CLEC4E CLEC4G CLEC5A CLEC6A CLEC7A CLGN CLHC1 CLIC5 CLMN CLMP CLN3 CLN8 CLTCL1 CLYBL CMC4 CMKLR1 CMTM1 CMTM4 CMTR2 CNIH3 CNKSR3 CNOT12 CNOT2 CNRIP1 COA7 COG5 COG7 COL13A1 COL23A1 COL4A2 COL6A1 COL6A2 COL6A3 COL7A1 COL8A2 COLEC12 COPB1 COPRS CORO1C COXFA4L3 CP CPE CPEB3 CPED1 CPM CPNE2 CPNE6 CPQ CPVL CR1 CRABP2 CRACDL CREB5 CREG1 CRHBP CRIP2 CRISPLD2 CRTC2 CRYZ CSF1R CSF2RA CSF3R CSK CSNK1G2 CSPG4 CSPG5 CSRP2 CST3 CST6 CSTA CSTB CTAGE6 CTBP2 CTNNB1 CTNND1 CTNS CTR9 CTSA CTSB CTSD CTSH CTSK CTSL CTSO CTSS CTSV CTSZ CTTN CTU2 CUEDC1 CUL7 CUX1 CUZD1 CXCL1 CXCL16 CXCL2 CXCL3 CXCL5 CXCL8 CXCR2 CXCR4 CXXC5 CXorf38 CYB561A3 CYBB CYBRD1 CYFIP1 CYGB CYP19A1 CYP20A1 CYP27A1 CYP27B1 CYP2D6 CYP2S1 CYP4F3 CYP4V2 CYP4X1 CYRIA CYSLTR2 CYSTM1 CYTH3 DAB2 DAB2IP DAGLA DAPK1 DBN1 DCAF4 DCDC2 DCHS1 DCLK2 DCSTAMP DDI2 DDIT3 DDO DDR1 DDR2 DDX20 DDX28 DDX31 DDX42 DDX51 DEF8 DEGS2 DENND11 DENND1A DENND2D DENND4C DEPP1 DGAT2 DGCR8 DGKG DHRS7B DHRS9 DHX32 DHX34 DIP2B DIPK1A DIRAS1 DIRAS2 DKK2 DLC1 DMRT2 DMXL2 DNAAF19 DNAH17 DNAJA2 DNAJB1 DNAJB5 DNAJC15 DNAJC18 DNAJC2 DNAJC3 DNAJC5B DNAJC6 DNASE1L3 DNASE2 DNM2 DNMBP DNPH1 DNTTIP1 DOC2A DOCK1 DOCK3 DOCK4 DOK3 DPP7 DPYSL3 DPYSL4 DQX1 DRAM1 DRAXIN DRC4 DSC2 DSP DTHD1 DTNA DTX4 DUSP10 DUSP2 DUSP3 DVL3 DYRK3 DYSF DZIP1L E2F6 ECHDC2 ECHDC3 ECM1 ECPAS ECSCR EEA1 EEF1A2 EEF1AKMT1 EEIG1 EEIG2 EEPD1 EFR3A EFR3B EGR1 EGR2 EHD3 EIF2S3 EIF4EBP1 EIF4G1 ELAPOR2 ELAVL4 ELK3 ELL EMILIN1 EMILIN2 EML1 EML4 EML5 EMP1 EMP2 ENC1 ENHO ENO2 ENO3 ENPP2 ENTHD1 ENTPD3 ENTR1 EOLA2 EOMES EPAS1 EPB41 EPB41L1 EPB41L3 EPB41L5 EPDR1 EPHA1 EPHA4 EPHB1 EPHB2 EPHX1 EPN2 EPOP EPPK1 EPS8 ERBB3 ERBIN ERCC1 ERCC5 EREG ERLIN1 ERRFI1 ERV3-1 ESF1 ESR1 ESYT3 ETNK2 ETS2 ETV5 ETV6 EXOC2 EXOSC10 F11R F2RL1 F3 FAAH FABP3 FABP4 FABP5 FADS2 FAIM FAM114A1 FAM117B FAM124A FAM124B FAM151B FAM167A FAM171A1 FAM174B FAM194C FAM199X FAM20A FAM20C FAM220A FAM234B FAM24B FAM3B FAM43A FAM50A FAM53B FAM81A FAM90A1 FARP1 FAT2 FAXDC2 FBLIM1 FBN2 FBP1 FBXL14 FBXO31 FBXO34 FBXW8 FCAR FCER1G FCGR2A FCGR2B FCGR2C FCGR3A FCGRT FCHO1 FCHO2 FCMR FCN1 FCRLA FDX1 FFAR3 FGD2 FGD4 FGD5 FGD6 FGFRL1 FGL2 FGR FHIP2A FHIT FHL2 FJX1 FKBP10 FLCN FLOT1 FLRT2 FLT1 FLVCR2 FMN1 FMNL2 FMR1 FN1 FN3K FNDC10 FNIP1 FNIP2 FOS FOXO1 FOXO3B FOXP4 FPGS FPR1 FPR2 FPR3 FRMD4A FRMD6 FTH1 FTSJ3 FUCA1 FUNDC2 FXR2 FXYD2 FXYD6 FYTTD1 FZD1 FZD7 G0S2 GAA GAB2 GAB3 GAL GALNS GALNT1 GALNT12 GALNT2 GALNT6 GAS1 GAS2L3 GAS6 GAS7 GASK1B GATAD2B GATM GBA2 GBGT1 GCLC GCNT4 GDF15 GEM GFAP GFRA2 GGA2 GGTA1 GID4 GIMAP1 GIMAP1-GIMAP5 GIMAP4 GIPC3 GIT2 GLA GLCE GLDN GLI2 GLOD4 GLUL GM2A GMPR GNA11 GNA12 GNAZ GNB1L GNG10 GNG5 GNL3 GNPDA1 GNS GOLGA8J GOLGA8N GOLGA8O GPC4 GPD1 GPD2 GPER1 GPHN GPLD1 GPNMB GPR153 GPR156 GPR160 GPR162 GPR180 GPR82 GPRASP1 GPRASP3 GPRC5C GPRIN1 GPX1 GPX3 GPX4 GPX7 GRAMD1A GRAMD1C GRAMD4 GRAP GRAP2 GRAPL GREB1 GREM1 GRID2IP GRIN2D GRIN3A GRIN3B GRK2 GRK5 GRN GRTP1 GSDME GSE1 GSN GSPT1 GSTM4 GSTT2B GTF2I GTF2IRD1 GTF2IRD2 GTF2IRD2B GYS1 GZMH GZMK H6PD HADHB HAGHL HAMP HAP1 HAPLN4 HBP1 HCAR2 HCK HDAC7 HDAC9 HDDC2 HEATR1 HEATR4 HEBP1 HERC1 HES2 HES6 HEXB HFE HGSNAT HHAT HHEX HINT3 HIP1R HK2 HK3 HKDC1 HLA-B HLA-C HLA-F HMOX1 HNMT HNRNPAB HOMER1 HOMER3 HORMAD1 HOXB2 HOXB3 HOXB9 HPCAL1 HPS1 HR HRH1 HRK HS3ST2 HS3ST3A1 HSBP1L1 HSD17B12 HSD17B13 HSD17B14 HSPA6 HSPB1 HSPB7 HSPBAP1 HSPG2 HTRA1 HTRA3 HTRA4 HVCN1 HYLS1 ICAM1 ICAM5 ICE2 ICOSLG ID3 IDH1 IDH3A IDI1 IER3 IER5L IFI30 IFITM10 IFNGR2 IFRD1 IFT140 IGDCC4 IGF1R IGF2BP2 IGFBP6 IGFBP7 IGIP IGLON5 IGSF3 IGSF6 IKBKE IKZF3 IL13RA1 IL17RC IL18 IL1R1 IL1RN IL21R IL22RA2 IL27 IL27RA IL2RB IL31RA IL4I1 IL6R IL7 ILK ILKAP INPP5A INSR INTS10 INTS6 INTS6L INTU IPMK IPO4 IPPK IQCK IQSEC2 IRAK2 IRAK3 IRF8 IRS2 ISG20 ISOC2 ITGA5 ITGA9 ITGAD ITGAM ITGAX ITGB1 ITGB2 ITGB3 ITGB5 ITGB8 JAG1 JAG2 JCAD JDP2 JUP KANSL1L KAT6A KAZN KCNAB3 KCNC3 KCNE1 KCNE3 KCNF1 KCNG1 KCNH4 KCNJ1 KCNJ11 KCNJ2 KCNJ5 KCNK13 KCNK6 KCNQ1 KCNQ5 KCTD11 KCTD12 KCTD15 KCTD21 KCTD5 KDM2B KDM3A KDM5B KDM6A KDM6B KDM7A KIAA0319 KIAA0513 KIAA0930 KIAA1549 KIAA1755 KIF13A KIF27 KIF2A KITLG KLF13 KLF3 KLF4 KLHDC8B KLHL24 KLHL25 KLHL6 KLK4 KMO KPNA1 KRAS KREMEN1 KRT18 KTN1 KYNU LACTB LAMB2 LAMC2 LAMP1 LAMP2 LAMP5 LAMTOR3 LAPTM4B LAYN LCP2 LDB1 LDHA LDHD LDLRAD4 LDLRAP1 LEMD3 LEPR LGALS2 LGALS3 LGALSL LGMN LHFPL2 LHPP LILRA1 LILRA2 LILRA4 LILRA5 LILRB1 LILRB2 LILRB3 LILRB4 LILRB5 LIMS2 LIPA LIPG LIPT1 LIX1L LMLN LMNTD2 LMO2 LMO7 LNX2 LOC102723475 LOC102724023 LOC102724200 LONRF1 LONRF3 LOXL3 LPAR1 LPAR3 LPIN1 LPL LRCH1 LRG1 LRGUK LRIG1 LRMDA LRP1 LRP12 LRP3 LRRC2 LRRC25 LRRC3 LRRC32 LRRC37A LRRC37A2 LRRC56 LRRC8D LRRK1 LRRK2 LRWD1 LSG1 LSM14B LSR LST1 LTBP2 LTBP3 LTBR LTF LUC7L LURAP1L LUZP1 LY6K LY86 LYL1 LYN LYNX1 LYPD1 LYSET LYSMD2 LYST LYZ M1AP MACC1 MACF1 MAFB MAFG MAGED1 MAGED2 MAN2C1 MAOA MAP3K2 MAP3K4 MAP4K3 MAP7 MAPKAPK2 MAPRE3 MARCHF1 MARCHF3 MARCO MBNL2 MCEMP1 MCM3AP MCTP1 MCTS2 MDK ME1 ME3 MED14 MED31 MEF2A MEFV MEIS3 MELTF MEMO1 MEOX1 MEP1A MERTK MESD MET METRNL METTL13 MFSD12 MFSD2A MGA MGAT1 MGAT4A MGAT4B MGAT5 MGAT5B MGLL MGMT MGST1 MIA3 MICAL3 MICALL1 MICALL2 MIMS1 MITD1 MITF MLC1 MLLT1 MLLT3 MLLT6 MLPH MLXIP MLXIPL MME MMP1 MMP10 MMP12 MMP14 MMP19 MMP3 MMP7 MMP9 MMRN1 MMUT MNDA MOB3B MOSPD1 MOSPD2 MPC1 MPEG1 MPO MPP7 MPV17L MPZL1 MRAS MRC1 MRRF MRTO4 MS4A14 MS4A4A MS4A6A MS4A6E MS4A7 MSANTD1 MSANTD3 MSANTD3-TMEFF1 MSL2 MSR1 MSRA MT1G MTARC1 MTCL1 MTHFD1L MTIF2 MTMR14 MTMR3 MTSS2 MTUS1 MTX2 MUC20 MXD4 MYBPH MYCL MYL5 MYO10 MYO1B MYO6 MYO7A MYOF MYOZ1 MYRF N4BP3 NAALADL2 NAGK NAGLU NAIP NANOS1 NANP NANS NARS1 NAV2 NBL1 NBN NBPF4 NCBP3 NCEH1 NCF1 NCF2 NCKAP1 NCOA5 NCR2 NCR3LG1 NCS1 NDRG2 NDRG4 NDST1 NEB NECTIN1 NECTIN2 NECTIN4 NEDD4 NEDD4L NEK3 NEK6 NES NETO2 NEU1 NEURL3 NFAM1 NFE2 NFE2L3 NFIX NFKB1 NFKB2 NGDN NHERF2 NHLRC1 NHSL1 NHSL3 NID2 NINJ1 NKD1 NKG7 NKIRAS1 NKX3-1 NLK NLRC3 NLRC4 NLRP12 NMB NME4 NMNAT3 NOL3 NOM1 NOS1 NOTCH1 NOTCH3 NOXA1 NPAS1 NPAS2 NPC2 NPIPA5 NPL NPR1 NPR2 NPR3 NQO2 NR1D2 NR1H3 NR2F6 NRIP1 NRIP3 NRN1 NRP1 NRP2 NSFL1C NSUN5 NTMT1 NTRK1 NUAK2 NUCLEOLIN NUDT12 NUDT14 NUP153 NUPR1 NXPH4 OBSL1 OCRL OCSTAMP OGFOD3 OGFRL1 OLFM2 OLFML2B OLR1 OPHN1 OPN3 OR2AK2 OR2W3 ORAI1 ORAI2 OSBPL1A OSBPL5 OSBPL8 OSCAR OSGEP OSGIN1 OVOL1 OXCT2 P2RX1 P2RX5 P2RY1 P2RY13 P2RY2 P2RY6 P4HA1 PABIR1 PABPC4 PACSIN2 PADI2 PAGE2B PAK2 PALLD PALS1 PAM PAPSS2 PAQR5 PARM1 PATJ PATL1 PAXX PBX3 PC PCARE PCED1B PCGF3 PCSK5 PCSK6 PDCD4 PDE4DIP PDE8A PDGFA PDGFB PDGFC PDGFD PDHX PDLIM4 PDLIM7 PDPN PDXK PDYN PEA15 PEAK1 PEAK3 PECAM1 PELI2 PEPD PER2 PEX13 PEX6 PGAM4 PGAP6 PGBD2 PGBD5 PGM2L1 PGM3 PGM5 PGPEP1 PGS1 PHACTR1 PHETA1 PHF10 PHF23 PHGDH PHLDB2 PHOSPHO1 PHRF1 PI4K2A PIAS2 PIERCE2 PIEZO2 PIGR PIK3AP1 PIK3C3 PIK3CA PIK3IP1 PIK3R2 PIK3R6 PILRA PIM3 PINLYP PIP5K1B PIPOX PITRM1 PKD2L1 PLA2G4A PLA2G4C PLA2G7 PLAAT2 PLAU PLAUR PLBD1 PLCB3 PLCH1 PLCL1 PLD3 PLD4 PLEK PLEK2 PLEKHA1 PLEKHA3 PLEKHA6 PLEKHA7 PLEKHB2 PLEKHG5 PLEKHM2 PLGRKT PLIN2 PLIN4 PLPP3 PLXDC2 PLXNA2 PLXNB1 PLXNC1 PMAIP1 PMEPA1 PMP22 PNMA8A PNPLA4 PODXL2 POFUT3 POGK POLR1B POLR1G POLR2E POLR2J3 POLR3K POMT2 POU3F1 PPAN PPARG PPARGC1B PPCS PPFIBP2 PPIC PPIF PPIL3 PPM1A PPM1F PPM1H PPP1R13B PPP1R13L PPP1R14B PPP1R15A PPP1R16B PPP1R2 PPP1R26 PPP1R37 PPP2CB PPP2R2B PPP2R3A PPP4R1 PPT1 PRAG1 PRAM1 PRDM11 PRDX5 PRDX6 PRELID2 PRG2 PRKAG2 PRKAR1A PRKAR2B PRKCE PRKCI PRKD3 PRKX PROC PROSER2 PRR15 PRRG1 PRSS16 PRSS22 PRXL2A PSAP PSD3 PSEN1 PSEN2 PSMC6 PSMG4 PSTPIP2 PTAFR PTCRA PTGER3 PTGFRN PTGR1 PTGR2 PTGR3 PTGS1 PTPN7 PTPRE PTPRF PTPRH PTPRM PTPRO PTTG1IP PUDP PURA PUS1 PXDC1 PYGL QKI QPCT QSER1 RAB11FIP5 RAB13 RAB20 RAB21 RAB23 RAB30 RAB31 RAB32 RAB39A RAB3D RAB3GAP1 RAB3IL1 RAB42 RAB5C RAB6B RAB7A RAB7B RAB9A RABEP1 RABGAP1L RABL2B RAD23A RADX RAI1 RAI14 RALA RAMP1 RANBP17 RANBP9 RAP1GAP RAP2C RAPGEF3 RAPH1 RARA RARRES1 RARRES2 RASAL1 RASAL2 RASGEF1B RASGRF1 RASSF4 RBM19 RBM38 RBM47 RBM8A RBP1 RBP4 RCAN2 RCAN3 RCL1 RCN1 RCN3 RCOR1 RDX RELB REPIN1 RERE RETREG1 REV1 RFX1 RFX2 RGCC RGL3 RGPD1 RGPD2 RGPD4 RGPD5 RGPD6 RGS10 RGS12 RGS19 RGS20 RGS3 RHBDF1 RHOB RHOBTB2 RHOBTB3 RHOD RHOF RHOQ RHOT1 RHOU RIF1 RILPL1 RILPL2 RIMBP3C RIN2 RIPK2 RIPK3 RIPOR1 RMDN2 RMND5A RMND5B RNASE1 RND3 RNF128 RNF13 RNF130 RNF14 RNF144B RNF146 RNF185 RNF207 RNF217 RNF24 RNF38 RNF41 RNFT1 RNMT ROCK2 RPF2 RPH3AL RPP25 RPS4X RPS6KA2 RPTOR RRAD RRAGC RRAGD RREB1 RRP12 RRP7A RRP8 RSPH3 RTL8B RTN1 RTN4RL2 RUFY3 RUNDC1 RUSC2 RWDD2A RXRA RXYLT1 RYK RYR1 S100A13 S100A8 S100A9 S100Z S1PR2 S1PR5 SACK1G SALL4 SAMD1 SAMD10 SAMD11 SAMD4A SASH1 SAT1 SBF2 SCAF11 SCARB1 SCARB2 SCARF1 SCART1 SCD SCD5 SCG3 SCG5 SCIMP SCMH1 SCML1 SCN1B SCN8A SCRN1 SDC1 SDC2 SDC3 SDCBP SDS SDSL SEC62 SECTM1 SELENOH SELENON SELENOO SELENOP SEMA3C SEMA4C SEMA4D SEMA6B SENP7 SEPTIN10 SERINC2 SERP2 SERPINE1 SERPINE2 SERPING1 SERTAD3 SESTD1 SETD1B SEZ6L2 SGF29 SGK1 SGK3 SGMS2 SGPP2 SH2B2 SH2B3 SH3BP2 SH3PXD2B SH3RF1 SH3RF3 SH3TC1 SHANK3 SHB SHE SHISAL2A SHMT2 SHOX2 SHTN1 SIDT2 SIGLEC10 SIGLEC12 SIGLEC14 SIGLEC15 SIGLEC5 SIGLEC7 SIGLEC9 SIMC1 SIPA1 SIPA1L2 SIRPA SIRPB2 SKI SLAMF8 SLAMF9 SLC11A1 SLC12A5 SLC12A7 SLC12A8 SLC14A1 SLC15A3 SLC15A4 SLC16A10 SLC16A3 SLC16A7 SLC17A5 SLC1A2 SLC1A3 SLC22A15 SLC22A4 SLC23A3 SLC24A3 SLC24A4 SLC25A13 SLC25A19 SLC26A11 SLC28A3 SLC29A3 SLC2A13 SLC2A3 SLC2A5 SLC2A9 SLC30A3 SLC30A7 SLC31A1 SLC31A2 SLC35E1 SLC35F2 SLC36A1 SLC37A1 SLC37A2 SLC37A3 SLC38A6 SLC38A9 SLC39A11 SLC3A2 SLC41A2 SLC43A2 SLC43A3 SLC44A1 SLC45A3 SLC46A1 SLC46A2 SLC47A1 SLC49A4 SLC4A4 SLC5A5 SLC66A1 SLC66A2 SLC6A12 SLC6A8 SLC7A11 SLC7A5 SLC7A7 SLC7A8 SLC8A1 SLC8B1 SLC9A3 SLCO2B1 SLCO4A1 SLCO4C1 SLF2 SLFN11 SLFNL1 SLIT1 SLITRK4 SLK SMAD1 SMARCA1 SMARCD3 SMIM10 SMIM29 SMN1 SMN2 SMURF1 SMURF2 SMYD5 SNAI1 SNAP29 SNAPC2 SNAPC4 SNCA SNCAIP SNN SNX10 SNX15 SNX3 SNX30 SNX8 SOAT1 SOD2 SORBS1 SORBS3 SORT1 SOS2 SOWAHC SOX12 SOX13 SOX4 SOX8 SPAG1 SPARC SPATA18 SPATA20 SPATA2L SPECC1 SPESP1 SPG21 SPHK1 SPI1 SPICE1 SPIN1 SPINK1 SPINT1 SPINT2 SPNS2 SPOCD1 SPON2 SPOPL SPP1 SPPL2A SPR SPRED1 SPRY2 SPRYD7 SPSB1 SQSTM1 SRC SREBF1 SRFBP1 SRGAP1 SRGAP2C SRM SRPX SRRT SRXN1 SS18 ST14 ST18 ST3GAL2 ST3GAL5 ST3GAL6 ST6GALNAC3 STAB1 STAC STAM2 STARD10 STARD3 STARD8 STEAP3 STIM2 STING1 STK3 STK40 STMN3 STON2 STOX2 STRBP STS STUM STX11 STX12 STX2 SUCNR1 SULF2 SULT1A1 SULT1C2 SUN1 SUOX SUPV3L1 SUSD3 SUSD6 SVIL SWAP70 SYAP1 SYCP2 SYK SYNC SYNGR1 SYNJ2BP SYPL1 SYS1 SYT5 SYT7 TACC2 TACSTD2 TAF4 TAF4B TAGLN TAGLN3 TAMALIN TANC2 TAPBP TAPT1 TARS1 TBC1D14 TBC1D16 TBC1D2 TBC1D30 TBC1D8 TBC1D9 TBCD TBL1X TBL2 TBXA2R TCAF1 TCAF2 TCAP TCEAL9 TCF20 TCF7L1 TCF7L2 TCHH TDP2 TDRD3 TDRD9 TEAD2 TEAD4 TENT4B TESK1 TESK2 TET3 TEX10 TFAP2C TFAP4 TFCP2L1 TFEB TFEC TFPI TFRC TGFA TGFB1 TGFBI TGFBRAP1 TGIF1 TGM2 TGM5 THBD THBS1 THBS4 THRA TIE1 TIMP2 TIMP3 TIMP4 TIPE1 TJP1 TJP3 TLCD2 TLCD3A TLE3 TLL1 TLN2 TLR2 TLR4 TLR5 TLR8 TM4SF1 TM4SF19 TMBIM1 TMBIM6 TMCC3 TMED10 TMEM117 TMEM121B TMEM130 TMEM131L TMEM132A TMEM135 TMEM138 TMEM144 TMEM163 TMEM169 TMEM170A TMEM170B TMEM176A TMEM176B TMEM185A TMEM192 TMEM236 TMEM243 TMEM255A TMEM255B TMEM26 TMEM263 TMEM266 TMEM37 TMEM38B TMEM51 TMEM52B TMEM86B TMEM88 TMEM91 TMIE TMLHE TMT1A TMT1B TMX2 TNFAIP2 TNFAIP3 TNFAIP6 TNFRSF10A TNFRSF10C TNFRSF21 TNFRSF25 TNFRSF4 TNFSF10 TNFSF12 TNFSF12-TNFSF13 TNFSF13 TNFSF13B TNIP1 TNIP3 TNNI2 TNNT1 TNNT3 TNPO1 TNRC6A TNRC6C TOLLIP TOM1 TOR1A TP53I11 TPBG TPK1 TPM1 TRAF2 TRAF5 TRAPPC2 TREM2 TRIM2 TRIM36 TRIM54 TRIM58 TRIM9 TRIO TRIQK TRMT1 TRMT11 TRPM2 TRPM4 TRPV4 TSC1 TSC22D1 TSC22D2 TSEN54 TSGA10 TSHZ3 TSKU TSPAN11 TSPAN12 TSPAN14 TSPYL1 TSR1 TTC1 TTC24 TTC28 TTC3 TTC39B TTC7A TTC7B TTC9 TTLL11 TUBB6 TUFT1 TULP2 TULP4 TUSC1 TUT4 TVP23C-CDRT4 TXLNG TXNRD3 TYRO3 TYROBP TYW2 UACA UAP1 UAP1L1 UBAP1 UBB UBE2D1 UBE2E1 UBE2E2 UBE2F UBE2J1 UBTF UBXN10 UBXN4 UCHL1 UCHL3 UEVLD UGGT2 UGT3A1 ULK4 UNC13A UNC13B UNC45B UNC50 UNC5B UNC80 UPP1 USF2 USP22 USP33 USP35 USP44 USP53 USP6NL USP9X UTP11 UTP25 UXS1 VAC14 VANGL1 VASH1 VASP VAT1 VAV2 VAV3 VCAN VDAC1 VEGFA VEGFB VHL VKORC1L1 VMO1 VNN1 VPS18 VPS37C VPS9D1 VSIG10 VSIG10L VSIG4 VSIR VSTM4 VWA5A VWCE VWF VXN WARS1 WARS2 WASHC4 WASL WDFY1 WDFY3 WDFY4 WDR37 WDR4 WDR45B WDR74 WDSUB1 WIPF1 WLS WNT10A WNT3 WSB2 WWC2 XKR9 XPO4 YAF2 YIPF5 YPEL2 YPEL4 ZBTB1 ZBTB18 ZBTB20 ZBTB38 ZBTB4 ZBTB46 ZBTB7C ZC3H12C ZC3H8 ZCCHC14 ZCCHC24 ZDHHC2 ZDHHC20 ZDHHC23 ZDHHC7 ZFAND5 ZFP1 ZFP57 ZFP62 ZFPM1 ZFX ZFYVE16 ZFYVE28 ZMYND11 ZMYND12 ZMYND15 ZNF112 ZNF117 ZNF124 ZNF181 ZNF185 ZNF202 ZNF205 ZNF219 ZNF229 ZNF254 ZNF280D ZNF283 ZNF286A ZNF300 ZNF341 ZNF347 ZNF366 ZNF384 ZNF385A ZNF395 ZNF415 ZNF436 ZNF471 ZNF486 ZNF490 ZNF503 ZNF516 ZNF518B ZNF521 ZNF555 ZNF571 ZNF574 ZNF592 ZNF595 ZNF600 ZNF607 ZNF618 ZNF623 ZNF639 ZNF670 ZNF678 ZNF697 ZNF703 ZNF704 ZNF713 ZNF764 ZNF770 ZNF777 ZNF787 ZNF790 ZNF793 ZNF804A ZNF844 ZNF853 ZNF91 ZNF93 ZNRF1 ZP3 ZSCAN2 ZSCAN22 ZSCAN5A ZSWIM4 ZSWIM6 ZZZ3
